Source: Rummagene, which extracts columns of genes from supplementary tables. Genes are given as human symbols even where the study used another organism, and not in the table's order.

Genes (10): BCR BRAF FOXI1 KCNJ10 PRKAR1A RET SLC26A4 SLC5A5 TG TP53
Column: ijo-55-01-0021.nxml--Gene
Caption: DisGeNET database. The first 10 genes with a high association with TC were analyzed (**Table III**)  Retrieval of genes associated with thyroid cancer (Top 10)TGSLC26A4PRKAR1AKCNJ10FOXI1RETBRAFSLC5A5TP53BCR

Paper: PMC6561619
